Paper: PMC4549109
Source: Rummagene, which extracts columns of genes from supplementary tables. Genes are given as human symbols even where the study used another organism, and not in the table's order.

Column: pone.0134706.s005.xlsx-MEpink-Unnamed_3
Caption: the pink module (Fig 2D). The genes entering into each module are listed in **S1 Table**  Genes differentially expressed between IL21-stimulated and paired control CCL cells.genes belonging to modules and their anti-correlation with differentially expressed miRNA.(XLSX)  Click here for additional data file
Genes (258): ACKR3, ADAM8, ADIRF, AFMID, AHNAK, ALCAM, ALDH2, AMPD3, ANO9, APOBEC3H, ARHGAP17, ASAP1, ATXN1, AXIN2, BATF, BCL2, BCL2L1, BCL6, BLM, BTN2A2, CAVIN1, CCDC32, CCL17, CCL22, CCND1, CD40, CD58, CD82, CD83, CDC25B, CDC42EP4, CDK5R1, CELF2, CENPM, CEP135, CETP, CHST7, CKB, CLDN12, CLIP2, CMTM7, COL1A1, CRIP1, CTLA4, CX3CL1, CXCR4, CYBRD1, DCXR, DDR1, DEGS1, DENND6B, DGKG, DMXL2, DNASE1L3, DOCK10, DTX3L, DUSP1, DUSP5, EBI3, EEF2K, ELL3, ERP27, ESR1, FCER2, FES, FNBP1, FOXP4, FSCN1, FURIN, FXYD2, GALK1, GAPT, GCGR, GHRL, GNE, GPR137B, GPR160, GPSM3, GPT2, GPX4, GTSF1L, GZMB, HAUS7, HCN3, HERC1, HERC5, HERPUD1, HIF1A, HLA-DOA, HLA-DOB, HLA-DPB1, HMCES, HSPB1, HYLS1, ICAM3, ICOSLG, IDI1, IER3, IER5, IFITM1, IFITM2, IGSF3, IL12A, IL13RA1, IL15, IL2RA, IL2RB, IMPA2, INSIG1, ISG20, ITPKB, IZUMO4, JPT1, KANK1, KCNH3, KCTD17, KDM2B, KLF13, KMO, LAP3, LFNG, LHX2, LIMS1, LMNB1, LONP1, LPCAT3, LRRFIP2, LST1, LYST, MARCKS, MARCKSL1, MKNK2, MMD, MOB3A, MST1R, MTMR4, MTMR9, MUC1, MYB, MYO1C, N4BP2L1, NCF2, NDE1, NECAP2, NEK6, NFKBID, NFKBIE, NFKBIZ, NPTX1, OAS3, OXR1, OXTR, P2RX4, PAK1, PAQR8, PARP9, PFKFB3, PFKL, PIGR, PIGV, PIK3CD, PIM1, PLA2G4C, PLAU, PLEK, PLPP5, PLSCR1, PLXNA1, POU2AF1, PRDX2, PRKCD, PRRT3, PTGS1, PTK2B, PTPN1, PTPN2, PTPRCAP, RAB9A, RALB, RARA, RASGEF1B, RGS10, RHEX, RHOG, RHOH, RHPN2, RIOX2, RNF19B, RSPH1, RUFY3, RXRA, S100A13, S1PR4, SDC4, SELL, SH2B3, SIRPA, SLC12A3, SLC15A4, SLC25A19, SLC2A6, SLC35B2, SLC41A1, SLC45A3, SLCO4A1, SLFN5, SMAD7, SNN, SNX11, SNX8, SOCS3, SPOCK2, SRC, SRGN, ST3GAL5, ST6GALNAC6, STARD10, STAT3, SYNE3, SYTL3, TACC3, TAMALIN, TCFL5, TCP1, TENT5C, TFRC, THEM6, TMC6, TMEM120A, TMEM268, TMOD1, TMPRSS6, TNF, TNFRSF13B, TNFRSF9, TNFSF10, TNFSF4, TRABD, TRIP10, TSPAN33, TST, TUBG1, TXLNB, TXNIP, TYK2, UBQLN2, UCP2, UNC119, UPB1, VAV2, VIM, VMP1, WDR74, WDR91, ZBED2, ZFYVE26, ZNF217, ZSCAN2

Column: pone.0134706.s005.xlsx-MEgreen-Unnamed_3
Genes (188): ABCG1, ABTB1, ACACA, ACAT1, ACCS, ACP5, ACSM3, ADA2, ADAM28, ADAMTS6, AK1, ALKBH2, ALOX5AP, ARID5A, BATF3, BCAT1, BCL3, BOLA3, BOP1, BYSL, C1QBP, C1orf198, CABLES1, CAPG, CBS, CCDC106, CCL3, CCL4, CD68, CD69, CD79B, CEACAM1, CLEC2D, CLNK, CMSS1, CR2, CTH, CTPS1, CXCL10, CXCL9, CYB561A3, DCAF12, DCLK2, DDIT4, DDX21, DENND4C, DEPP1, DESI1, DHRS1, DLL3, DPH2, EBNA1BP2, EBPL, EIF2B3, ELL2, ELMO1, EMILIN2, ENO1, EXOSC5, FADS3, FAM89A, FASN, FCRL1, FCRL2, FCRL3, FKBP11, FLOT1, FLVCR2, FUT7, FYTTD1, GABBR1, GALE, GGA2, GNL3, H2BC5, HK2, HLA-DMB, HMBS, HNRNPAB, HSH2D, HSPE1, HUWE1, ID3, IDH3A, IFIT2, IFNLR1, IFRD2, IL10RA, INTS10, ISCU, KCNN4, KLHL23, LDHA, LHFPL2, LTB, LY9, LYAR, MANBA, MAP3K8, MDFIC, MIF, MRPS17, MS4A1, MTHFD1L, MTHFD2, MYC, NAGK, NETO2, NHP2, NME1, NOLC1, NOP16, NOP56, NR3C1, NR4A2, ODC1, PA2G4, PAICS, PARVG, PDE4B, PDE7A, PECAM1, PHGDH, PLGRKT, PPA1, PPAT, PPFIBP2, PRELID1, PSAT1, PTRH1, PUS7, PYCR1, RANBP1, RAPGEF3, RCSD1, REL, RGL2, RIDA, RIOX2, RNASE6, RPL29, RPL6, RPS15, RPS7, RRP12, RRP9, SAMSN1, SBNO2, SCO2, SDF2L1, SEMA4A, SFXN4, SH3PXD2A, SLAMF7, SLC16A5, SLC25A15, SLC29A1, SLC2A5, SLC38A5, SLC39A4, SLC6A16, SLC7A1, SLC7A5, SRM, ST3GAL1, STOM, TEAD2, TMEM109, TMEM70, TMEM71, TMEM97, TNFRSF1B, TOMM40, TTC39C, TTLL12, TWNK, TYROBP, VAMP1, VPREB3, WARS1, WDR12, WNT10A, YPEL5, ZFP36L1, ZMYM1, ZNF318, ZNF593, ZNF83

Column: pone.0134706.s005.xlsx-MEblue-Unnamed_3
Genes (79): ABCA6, ABCA9, ACOT7, ADAM15, ARHGAP21, ARPC5L, AUTS2, BUB1, CASP7, CCDC34, CDC25A, CDC45, CDCA5, CDCA7, CDT1, CENPM, CENPN, CHEK1, CHI3L2, CKS1B, CKS2, CLIP3, DHRS9, DLK1, DOCK7, DSCC1, DTL, DUSP3, DUT, E2F1, EGR2, EXO1, FEN1, FLRT3, GAS6, GATM, GCA, GINS2, GINS3, GNG10, HAMP, HAPLN3, HMMR, HNRNPA1, IMPDH1, IRF5, KISS1R, LGALS1, LPIN1, LRRC20, MAD2L1, MCM10, MCM4, MCM5, MCM6, MCM7, NCAPG, NME4, ORC1, ORC6, PAQR4, PFKP, PITPNA, POLE2, PRPF19, PTP4A3, RENBP, RMI2, SCARB1, SLC25A10, TEDC2, TIMP2, TPI1, TRIP13, TSC22D1, UBE2C, UBE2T, UHRF1, WNT11

Column: pone.0134706.s005.xlsx-Grey-Unnamed_3
Genes (19): CD74, CST7, EPHX2, FMOD, GNG8, H1-10, HACD1, HLA-DQB1, HLA-DRB3, LY86, MNDA, OSBPL10, RGS1, RHBDF1, SLC29A4, SLC2A13, TNFRSF18, UAP1L1, UBASH3B
